Gene lists read by software from the paper's tables and supplementary files (Rummagene). Names were converted to human gene symbols, whatever the organism studied; row order is not kept.

Genes (6): CELSR1 NEFH SGSM3 SMC1B SUN2 TCF20
Column: 1471-2164-10-51.nxml--Gene
Caption: by deleting insertions or by adding deletion sequences (relative to the chimpanzee). Among the **2**  Laboratory results of the insertions/deletions that are predicted to have an effect on coding regions of genesNEFHCELSR1FLJ44385UNC84BTCF20SMC1L2FLJ41993RUTBC3Various*

Paper: PMC2654908
